Paper: PMC10068459 (part 1 of 2)
Gene lists read by software from the paper's tables and supplementary files (Rummagene). Names were converted to human gene symbols, whatever the organism studied; row order is not kept.

Column: cd-22-0787_supplementary_tables_s1-s11_suppst1.xlsx-Table_S3-Unnamed_3
Caption: Table S1: Clinical characteristics of patients who donated MAPKi-sensitive/-naive and acquired MAPKi-resistant melanoma. Table S2: Genomic alterations, chromothripsis, and ecDNA-/CGR-amplicons detected in MAPKi-sensitive/-naive and acquired MAPKi-resistant melanoma genomes. Table S3: Genes amplified by ecDNAs, CGRs, and linear amplicons along with copy numbers in MAPKi-sensitive/-naïve and acquired MAPKi-resistant melanoma genomes. Table S4: Co-occurrence of resistance-associated genetic alterations (identified in prior studies) with resistance-driver ecDNA and CGR amplicons (identified in the current study). Table S5: Normalized RNA-seq-based transcript expression in MAPKi-sensitive/-naïve and acquired-resistant tumors. Table S6: MAPK-reactivation amplicons in acquired resistance, copy numbers, and amplicon sub-types. Table S7: MAPKi-resistant genes amplified by ecDNAs and CGRs utilized for pathway enrichment analysis. Table S8: Enhancers associated with ecDNAs and CGRs in MAPKi-sensitive/-naive and acquired MAPKi-resistant melanoma genomes. Table S9: Frequencies of enriched SBS signatures reflecting defective DNA repair mechanisms within chromothripsis and non-chromothriptic regions in MAPKi-sensitive (n = 16) and acquired-resistant (n = 31) tumors. Table S10: ecDNAs, CGRs, copy numbers, and associated genes in human melanoma cell lines (M229, M249) on vehicle treatment and early on treatment. Table S11: ecDNAs, CGRs, copy numbers, associated genes in vehicle-treated and early on-treatment PDX tumors  Click here for additional data file
Genes (2393): MGAM2, PHF14, PDIA4, SLURP2, CEP41, GML, WASHC5, INTS8, OR2M2, HOXA3, NMNAT2, AVPR1B, MAN1A2, SRGAP2, GPER1, TOR3A, IL19, DPH7, TAF1A, OR4F5, OR2T29, GOLPH3L, RPRD2, MSTO1, SPDYE15, ADSS2, POLR2J2, ARHGAP30, PPP4R2, COX20, GLI4, AMY1A, SLC30A1, TMEM67, KHDC4, IRF6, SPEF2, FMO1, CRABP2, OR2M5, POLR3GL, IL6, CMBL, HTRA4, SGSM3, APH1A, SUCLG2, XKR9, TNNT2, DEFB136, TNN, PSMD4, PRRG4, UBQLN4, NIT1, TERB1, IVL, RGSL1, DEFB135, GXYLT2, FABP5, PYHIN1, SLC35B4, ING3, APOL2, TATDN3, GARIN4, ANKRD34A, ADSL, RLIM, PAIP1, ZBTB10, SSMEM1, FAM3C, SMO, ANKRD61, PHF5A, FAM167A, EIF3L, FLAD1, RBM8A, CCDC185, VPS72, ABCB10, OR10J5, LCE5A, NPSR1, GSDMC, LRRC36, LY6D, EYS, MAD1L1, KDSR, MOS, KCTD1, ZNF479, DERL1, OR9A2, WIPI2, LRRCC1, CYCS, SREBF2, BATF3, SYT2, TMEM139, PHGDH, PEX2, S100A3, OSGIN2, KCNS2, MAP3K21, HTD2, CES4A, FCER1A, CFHR4, TSPAN12, NR1I3, BBS9, MKKS, VSIG8, TDRD10, TRIM46, GGTLC2, CDH10, CTAGE6, CCNE2, DCAF4L2, NSMAF, SWT1, FCER1G, CUL1, FCGR2C, EGFR, OPTC, MYOG, C8orf89, SNRPE, EIF3B, NPHS2, RAP1A, OR6K3, PRSS58, ARNT, PDXDC1, PDLIM2, LGALS8, LCE3E, RAB25, MTSS1, OR11H2, PABPC1, NOTCH2NLC, EXT1, FMC1, TTC13, OR2A42, BLZF1, PTPRZ1, PI15, SAMD12, NSMCE2, TARBP1, FHOD1, COPA, PSEN2, SMG5, GSTK1, IKBKE, ASCL5, FNDC7, ARL6IP1, PTPN14, DNAJC17, TFB2M, TMIGD3, TSHR, SHISA4, CELSR2, OR2T5, NRAS, TBX19, SLC25A17, B4GALNT4, GPNMB, CR1, TPST1, ZNF398, ACO2, MGAT3, GDF6, LAMC1, SLAMF9, OR4F17, RAF1, IL10, CLEC18B, SLC22A15, SACK1H, HORMAD1, RHOU, OR2B11, ZNF354B, SCRIB, GBA1, SPDYE17, DENND3, ZNF557, KLHDC8A, HMGCS1, CPVL, PYGO2, SPMIP4, ELK4, POLDIP3, APPL1, TNFAIP8L2-SCNM1, LMX1A, LAPTM4B, TEX50, NRF1, TAS2R38, LCE2C, TMEM248, SKI, SELL, HOXA9, KCNJ10, COPG2, PPP1R15B, FAM110B, PRSS1, AGT, ZNF783, LRRC71, TSNARE1, LYN, CDC42SE1, ANKH, ANKRD54, CLVS1, MROH6, TPPP3, PPP1R17, PREX2, CELF3, RPS15A, PAQR6, BPNT2, ZNF117, ARHGEF11, ZNF695, FLNC, CYB5B, CDC42BPA, C8orf76, CACNA1I, AMY2B, MBD3L5, PSMG3, KLF14, NUAK2, FMC1-LUC7L2, MPZ, OR4K3, GCAT, CLEC4G, ZC3HC1, STMN2, SCAMP3, TPD52, DCST2, POU5F1B, CENPT, MMEL1, ETV3, PRMT7, CEP15, IRF4, CAPZA1, ZNF282, OR6N2, LIN7C, TAF3, MROH2B, ELAPOR1, REG4, NID1, PHF20L1, AIM2, HYDIN, CSRP1, PRSS55, ADORA3, CCDC169-SOHLH2, TBX15, SARS1, CFHR1, PBXIP1, RASA4B, SLC30A8, IL2RA, NUDT1, S100A6, OLFML2B, PDGFA, TSGA13, TRIQK, PROX1, PDS5B, RNPEP, WNT16, CASQ1, SPRR2F, SMYD3, RNF216, NPIPB15, STK31, LAMP5, S100A13, BCAN, POLR3C, CSPP1, ZNF622, COL22A1, NUP42, GALNT2, EBLN2, SPART, CIMAP3, ZNF707, SIGIRR, ACTA1, ATF3, KLRG2, RO60, CPA1, LCE1B, PTGS2, MICALL1, FGF20, SCNM1, LYPD8, TEX26, SLC13A4, GSTM3, RSPH10B, NBN, OSBPL3, PLEC, VPS4A, SLURP1, SLC5A1, ENKD1, VOPP1, UCK2, MROH9, OR6N1, S100A8, KL, NATD1, SCGB1C1, C1orf198, LYPD2, TMOD4, PDHB, GFUS, HIPK3, EP300, CHMP4C, INMT, RAD51, GLMP, TTYH3, KLHL38, WARS2, SSTR3, CD160, S100A12, BCL2L15, F5, AGR3, RPL7, IQGAP3, KBTBD8, SLC12A4, RPL37, CENPF, SLX4IP, ZC3H11A, PGBD2, RGS16, DISC1, PSMD13, PLEKHF2, LYNX1, HOXA2, RAB13, AGO2, NTRK1, TUBAL3, CCZ1, PAK5, NBPF14, PMF1, ARHGEF35, NTMT2, CCDC198, CNIH4, TNNI1, BIN3, F13B, PRKAA1, ATP6V0D1, AMPD1, GPR20, CNGB3, CBX3, ITPRID1, CSDC2, MEI1, FBH1, MAPK15, ALOX5AP, EIF1, PSD3, ZNF697, FCRL1, COG2, TMCC2, C8orf74, GSTM1, PI4KB, TRAPPC9, PRPF3, SPDYE13, ABL2, GGA1, XAB2, TCHH, POTEM, TPTE, LPGAT1, SVOPL, ADAM15, CD84, EFNA4, ASAP1, PSMB4, B4GALT6, NBR1, ZNF717, STRIP1, OR2T4, AKR1D1, FBXL18, LAD1, ZNF212, FHIP2B, NDUFB9, XKR6, METTL18, MRPS21, PLA2G15, OR10J4, SELP, RUSC1, SLC10A5, TEX35, NOTCH2NLB, SLC50A1, SPRR2G, JTB, CDH17, NOL12, NLRP6, FASLG, SNX16, NCF2, KCNA3, LRRC56, MYO10, CARMIL2, CCN3, PSMA5, ACTB, ANP32E, HAX1, ERI1, SAMD9L, EDARADD, CACNA1E, TP53INP1, NPR1, FBXO43, TRIM33, DUS2, DCLK1, BZW2, ARV1, RGS21, AASS, CEPT1, AKR1B10, CPA4, UBE2H, ZDHHC1, OR4N2, HSD17B7, JAZF1, EVX1, EIF3H, PLCB1, WDR64, INTS7, CENPL, MRPS14, EFNA3, STAU2, PPARG, ERV3-1-ZNF117, PLEKHA6, HNRNPA2B1, FAM177B, ADAMTSL4, SLC35G5, RICTOR, CDC7, MATCAP1, OSBP2, RAB4A, TNRC18, HHIPL2, GFRA2, CCDC200, RFPL2, CFAP45, ATP6V1F, SCCPDH, TNPO3, IARS2, TAFA3, S100A16, CD55, DDR2, PLAG1, CA8, AQP10, LSM5, SLC26A9, OR14C36, DEGS1, TASP1, CREB3L2, LEMD1, CD5L, HSPA6, TCHHL1, CASQ2, CREB5, CNTN3, STARD3NL, LGI3, SLC9A5, KCP, SCYL3, S100A7A, RYR2, PRR15, KHDRBS3, VKORC1L1, TNFRSF17, SLC27A3, POP1, SCIN, SUGCT, OR6K2, LUC7L2, XPR1, AKR1B1, THBS3, TTC24, VASH2, ARF4, AMPH, OR2T11, XPC, TMEM63A, ALKAL1, FAM135B, EXOC4, LY9, OPN3, GDI2, TDRKH, NTPCR, SLC6A18, TP53BP2, CD101, C4BPA, TAFA1, GPR108, SNX29, CBFB, TNFRSF10C, PRCC, ESRP1, FAM163A, S100A7, DNM3, ACSM2A, TNFSF4, PSKH2, NOTCH2NLA, FAM221A, RXFP2, INKA2, MEX3A, LAMTOR2, TGFB2, PTPRC, COLGALT2, GSTM5, FMN2, CFHR2, EXOSC8, ARRDC1, PMP2, GRM6, INTS3, RFXAP, LGR6, HRH1, RHOBTB2, SPATA45, RGS8, ATP8B2, CNPY1, SERHL2, TSEN15, HNF4G, STX6, GALR3, LYSMD1, DRC8, SRP9, DARS2, SETDB1, SKAP2, RFX5, OR14I1, TNFRSF11B, H3C13, GPR27, TNRC6B, GCHFR, PPP2R5A, LCE3D, WEE2, TBCE, CSDE1, DSTYK, FCER2, LINGO4, ZNF786, FRG2C, PDC, MNDA, GEM, MTR, RPS6KC1, NECAB1, SOX13, RABIF, CNOT4, B3GALNT2, CHN2, CHLSN, GIMAP2, KRTCAP2, MICU3, OR2G2, MAL2, SLC6A19, RPTN, PHF3, VPS50, ZNF124, LY96, CNOT7, MINDY4, FRMD4B, OAZ3, OR14A2, ENPP2, PIAS3, CNTN2, PTPRG, PSKH1, NT5C3A, KCND2, NOXA1, GGPS1, LAMB3, RIPOR1, DHRS7B, OR2C3, MOV10, FABP4, MRPS33, FAM89A, TARS2, TBC1D31, LAMTOR5, S100A5, PRR36, GLUL, ZP4, ZBTB35, PLCXD3, C8orf44-SGK3, PNPLA6, PGLYRP3, ASB14, OR2G3, PKP3, MCHR1, PMF1-BGLAP, C15orf62, COG8, NR5A2, FER1L6, RALGPS2, ITPKB, SLC9C2, PLXNA2, GUSB, SV2A, HMCN1, H2BC21, GARIN1B, RNASEL, TMEM68, MEOX2, DCAF8, LCE4A, SPATA17, CCT3, HESX1, RASAL2, CALB1, H3-7, TTC34, GON4L, ZBTB37, RHPN1, VPS41, UPK3BL1, CLEC2L, DMTN, E2F5, MTERF3, LZTS1, SOX7, SPRR3, CTRL, CRP, CNIH3, LAX1, FMO4, ASH1L, HAS2, POLR2J3, WNT2B, RHEX, OR13G1, GPR37L1, GPR146, TMEM167B, OR4Q3, KIN, ANXA2R, GRINA, POM121L12, SEMA4A, ECM1, SNX31, N4BP2L1, FCAMR, PEAR1, LMOD1, SEMA6C, ZHX2, KCNB2, GDAP1, TMEM65, RBAK-RBAKDN, PROK1, PDP1, ISM1, OR2L5, RMI2, MTMR7, TIMP3, GSDME, ERO1B, VPS45, ZNF454, PGLYRP4, METTL25B, SPRR2A, SELE, L3MBTL2, KLHDC10, CHI3L2, CLCC1, CPA5, FMOD, ATAD2, RGS2, PIGM, PFKFB3, HEY1, ATP6V0A4, INSRR, IMPA1, AGBL3, ESRRG, SPMIP1, AGRP, TAS2R39, KCTD3, NKD2, TRADD, YOD1, B3GLCT, MGST3, PHKG1, PYCR3, CCDC71L, YWHAZ, RBM17, DESI2, AKR1C8, ITIH5, PCLO, NAMPT, SLC6A3, SUN1, COX19, TOX, B3GNT9, TRMT9B, ARHGEF2, C1orf54, PLEKHA8, MAGI2, THEM5, CHD7, YY1AP1, LMBR1, MKRN2OS, RIPK2, NHLH1, NES, HOXA4, MORC2, SEPTIN7, CIMAP1A, TMED7-TICAM2, HDGF, SPATA12, PSPH, PDGFB, SH2D2A, EXO1, SPDYE2B, BRAF, SDE2, JAG1, MATN2, CPQ, CYTH3, MBD3L4, INPP5J, BRD9, PIP5K1A, OR2T2, KCNC4, FGF10, OTUD7B, TMEM70, URB2, E2F4, SRGAP2B, CACYBP, STXBP2, GPR61, CSMD3, SLC7A13, PRKCQ, EXD3, PCMTD1, GPR52, THOC1, CLEC4M, CST2, TMEM184B, H3C15, SLC25A44, TRPV5, LELP1, SNX27, MTPN, PRSS3, DENND6A, SLC45A3, ETV3L, TMEM64, FCRL4, SLC29A4, CYB5R1, GNAI3, MUC15, POLR2F, GHRHR, ANO9, CD209, TMEM79, MTRR, GPATCH4, NECTIN4, GATAD2B, SLC16A1, BTBD3, TAS2R3, S100A9, HIBADH, TMEM9, ATP5PB, SAMD9, DENND2A, PDGFRL, LCE1E, GPATCH2, RXFP4, KCNT2, POU6F2, CRTC2, DUSP10, SPTA1, ATXN7, MMD2, MPLKIP, PEX11G, DPEP3, DPM3, NBPF6, DNAH11, ZNF107, GRIFIN, TRIM24, CAMSAP3, DTL, CD1E, XCL2, PICK1, VSTM2A, NDUFS2, SLC19A2, AIDA, VIRMA, GNPAT, MTUS1, PINX1, NENF, CLK2, WDR3, C1orf74, GIMAP1-GIMAP5, ADAR, CYB561D1, ITLN2, SEC16B, DGKB, C1orf162, ZNF670, OR10K2, TBX20, FBXO7, ERV3-1, OR4M1, MBD3L2B, EPDR1, TOP1MT, LCE1C, PTDSS2, OR2AJ1, UQCRB, PRDM14, PDILT, PDZRN3, MED30, LSM3, LCE1A, LFNG, RAC1, FAM78B, IFITM5, UBAP2L, PCNX2, OR6P1, HLA-DRB1, IQCE, PAK4, CES2, TIMM17A, DCST1, H4C15, PRDX6, CYP11B2, PRICKLE2, ZNF800, HJV, VANGL1, MAFA, PGBD5, OR11L1, BMPER, CHIT1, AKT3, TAFA4, PLXNA4, PCM1, PPP1R3B, C8orf58, FMO3, DHX9, FGF17, DEPTOR, RIDA, DDX28, BPIFC, DRAM2, PMVK, PACC1, GPHRA, THEM6, BPNT1, LARGE1, SAXO5, CGN, EPRS1, OTUD6B, OR4F6, ANO3, HSD11B1, RNF185, ABCB5, RD3, HIPK1, PRAG1, METTL2B, KIAA1549, TERF2, APOL4, NBEA, MCAT, MTMR9, RAB19, MTBP, MTARC1, CAMSAP2, PIK3C2B, DAGLB, TMEM40, SLC30A10, MLLT11, FMO2, CD1D, SIPA1L2, HNRNPU, SPRR1A, EOGT, SPRR2E, SGK3, MUC2, CMTM4, HYCC1, C1orf56, TTLL1, MUC4, MRTFA, SDHC, RASSF7, LANCL2, ATP1A2, IFT56, FBXO32, CSGALNACT1, NUDT17, LRGUK, PIP4P2, FRY, APOBEC4, RPL32, TMEM196, ASL, SORBS3, COL14A1, NME8, C1orf105, THOC7, FAM3D, SMG7, CMTM2, NIBAN1, OR2T1, CEP170, LYPLAL1, RP9, JRK, CAPN2, SHQ1, AXDND1, TMEM267, FIRRM, TEDDM1, INAVA, VCPIP1, CEP350, TUFT1, RGS22, OR2AK2, TMF1, BROX, DENND1B, MAPKAPK2, NUF2, SBSPON, SOX10, SLC7A6OS, LCE6A, SERTAD4, ASPM, SNX13, OR6V1, H4C14, CALD1, HR, NPM2, CHCHD2, TPR, IPO9, EGR3, TOR1AIP2, MACROD2, TRIM45, RBBP5, USP14, ZFAND1, TPPP, ACBD3, ANXA9, CCN4, ISG20L2, KCTD19, LPCAT1, ZDHHC11B, SLC41A1, OSMR, BGLAP, OR2A7, ARFGEF1, PLEKHG4, SLC60A1, ABHD6, SIRT3, SLC35F3, RNF115, PRKAR1B, SDC2, CHCHD7, ADAMTS9, TIPE2, ODR4, SORT1, CAMK1G, OR2T7, OR2T8, PPP1R42, OR2A1, TTC33, KIRREL1, TSEN2, PARP10, NPY, RNF139, STK3, MEDAG, KCTD7, BMP1, PTPN22, TTF2, UBA3, CHADL, DUSP12, TUSC3, ARL8A, VAMP4, IVNS1ABP, MAFK, UCN3, LAMC2, DEFB134, HMGB1, MRPL41, PIK3CG, POLR3D, BPGM, PDE1C, ELOC, SPATC1, PKP1, RCOR3, FAM220A, CFHR3, RPS27, ZNF92, NGF, SP8, CDH16, ST18, H3-3A, ZC3H7B, TXNIP, FCGR2A, TMEM183A, ZHX1-C8orf76, SPRTN, NUDT18, ZC3HAV1, CHST12, LONRF1, ADAP1, POLR3H, MTDH, PRRX1, AMZ1, THEM4, NLRP3, SPDYE11, LTAP1, ZBTB18, PSCA, CKLF-CMTM1, UBE3C, PSMD6, TOMM7, FYB1, MKRN1, NSMF, IGLL5, MBD3L3, PCP4L1, KCTD6, RHBG, IL17RD, FBXL8, MACC1, C3orf49, PEX11B, SOHLH2, PARP12, APCS, MICALL2, POSTN, RASA4, F11R, CTAGE8, CD46, AP5Z1, RBM33, FCGR1A, RIIAD1, NRN1L, H3C14, OR6Y1, RNF2, SLMAP, TCAF2, ZNF716, ARC, MTURN, CD58, NEXMIF, UBL4B, SPDYE2, SLC2A14, SDCBP, GSDMD, FGL1, SSR2, TARP, LMNA, S100A11, CRCT1, C1orf53, SNTB1, MAB21L1, DNAH5, FCRLA, AQP1, C1orf21, ENAH, EEPD1, SH2D3A, AHCYL1, AMY2A, RBAK, KEL, PIP, OR2T6, TWIST1, NAT1, H2AC19, C5orf34, ZBED6, ATP6V1G3, CCDC169, MUC20, GDAP2, PRXL2B, AARD, MAGI1, COPS5, ELMO3, TOB2, XPO7, EVI5L, NET1, IGSF9, NVL, SYN2, SLAMF7, TAB1, ARHGEF5, PRELP, TAS2R5, GATA3, CRB1, OR9A4, NAT2, GSTM2, EDC4, POTEG, CDH3, LCE2D, SHCBP1L, CA13, ZDHHC11, NDUFB2, UBE2L5, ADCY2, S100A14, ANGPTL1, TPM3, MCEMP1, FASTKD3, SSBP1, BCAS2, CMTM1, LCE2B, ADIPOR1, NUP210, BCL2, LRIG1, ACKR1, CDK18, HAO2, CPA2, CIAO2B, LRIG2, SELENOM, TMCO1, FLG, MEST, COX6C, GIMAP1, OPN1SW, FCRL6, OSR2, IQSEC3, ZNF572, HSD3B2, AMY1C, TATDN1, IFITM1, ACTN2, TYW2, RSPH10B2, UNCX, ATP6V1B2, PLCB4, ST3GAL1, CA2, ANKRD16, TRPV6, MTX1, PEA15, ADGRB1, LCE1D, PDP2, SMAD9, H2AC21, GCSAML, SCRN1, HSD11B2, LGALS2, NIM1K, LRIF1, SUPT20H, SBDS, RMDN3, WWP1, LRATD2, MRPS28, HOXA5, SLC9A3, RNF32, COA6, CD53, PFKFB2, RNF19A, TG, EFNA1, KLHL7, CCDC178, NBPF10, SLC6A17, FBLN2, LBR, OR4K2, DUSP23, TTLL12, HRNR, SYNGR1, SEL1L2, CRNN, OR1C1, FHIT, TRIP10, MRPL13, XRCC2, PTDSS1, DDX59, ENTPD8, PRSS37, MDFIC2, PTGFRN, AGMO, C9, EXOC8, PRSS2, ACBD6, SUMF2, KLHL12, C7, PTP4A1, MTARC2, AKNAD1, INSR, EPHB6, USP42, PET100, CSF1, YAE1, ITGB8, CCAR2, ZNF704, FABP12, SNU13, CADPS, IGSF3, NUCKS1, USF1, CACNA1S, KPRP, ZFP2, STMP1, RPS19BP1, AP4B1, TSHZ1, BOLA1, CNBD1, ACP7, CCT5, RGS1, PLEKHO1, TNFRSF10A, FSBP, LMNTD2, HERPUD2, SACK1F, ZC2HC1A, GPR25, DAB2, OR2T12, NIP7, SMTN, DSCC1, SMKR1, TOMM20, TERT, PRLR, SELENBP1, CA14, SEC61G, MT1HL1, RANGAP1, OR4F15, TSPO, CCDC136, SNTN, C1orf115, AMY1B, MR1, ALDH9A1, DENND2C, CCDC190, SPDYE10, ZNF280A, FAM91A1, EIF2D, CD34, TRAPPC5, TSPAN33, C3, LRRC70, HEPACAM2, ELF3, UBE2T, DUSP18, SLAMF8, EPPK1, TAX1BP1, C22orf42, TRAF3IP3, RFPL3, BAIAP2L2, PPP1R12B, VPS13B, SHH, OR10Z1, ZC3H11B, CRCP, ZNRF2, FOXK1, ZNF358, HLX, SH3BP1, TOR1AIP1, SLC39A14, PYDC5, AVL9, IRF2BP2, WIPF3, CCDC73, EYA1, PHAF1, N4BP2L2, RPL3, ZFP41, IL2RB, CHRAC1, SPRR4, NEK2, PPIAL4H, TERF1, ASTN1, SYT11, KIF14, PHTF1, GABPB2, ARHGEF18, IL24, RAB3GAP2, UBE2Q1, IL7R, LY6K, MPPED1, CRHR2, CDCA7L, MSRA, CD244, RTTN, NOB1, C16orf86, NEUROD6, MKRN2, SPRR2D, NCOA2, MTMR11, NFAT5, TNR, HAPLN2, ZMYND19, PARD6A, PEBP4, TAF2, MAP10, BET1L, ANLN, NPIPA1, GARIN1A, TLR5, ZNF692, PTPRM, SLC7A6, TIMP4, PHYHIP, CFAP126, PTN, LRRC52, RRAD, CERS2, MMP16, S100A10, UFC1, GARS1, KCNN3, KLHDC9, RABGEF1, JPH1, TIGD5, PNPLA7, CLEC5A, SLC45A4, GPSM2, ST7L, RUMY1, SF3B4, RUMY3, XPNPEP3, ATXN7L2, AHR, DUSP22, PCP2, ELFN1, ERICH5, LGSN, AGR2, FCGR3A, ANGEL2, TIMM44, CLPTM1L, KIAA1614, CIART, TGFBR3L, C22orf23, ESF1, MCOLN1, KCNH1, VHLL, NBPF19, LMOD3, PBX1, TRIP13, MARCHF11, INTS1, DYNC1LI2, DYRK3, HENMT1, CTXN1, H2AC18, KDM7A, RDH10, HOXA1, CYRIB, NHLH2, CHIA, ANXA13, ATP5F1C, PPFIA4, RMDN1, FDPS, MINDY1, AKR1B15, CRISPLD1, KIAA0040, GNA12, C2CD4D, OR2T34, CHRM3, TDRD5, REEP4, TMEM270, ACD, TUG1, SLC26A7, TSTD1, GNG4, ZC3H3, RHOC, SLAMF1, VANGL2, NIPSNAP2, DLC1, PSRC1, HOXA7, ARPC5, CD2, COP1, SLC16A4, OCM, NAXE, EXOC3L1, CFAP20DC, ANKEF1, CARD11, SPRR2B, RSBN1, CLDN23, SPMIP3, IRF5, SLC16A2, NDRG1, CAPN9, HHAT, QSER1, CSTF3, ANKRD45, MIA3, ILF2, EPS8L3, ZBTB7B, MYOC, SGCZ, PPIAL4C, RBM15, SLC35F4, NAE1, TNFSF18, CPNE3, TTR, APOL3, CA7, ZAR1L, TSACC, VTCN1, RAB2A, LCE2A, OR4K5, HOXA10, PIGR, SOSTDC1, DEPDC7, NAV1, OR2T3, NCSTN, MUC1, UBXN2B, COXFA4, MCL1, CCDC181, PDPR, CDC42EP1, ITGA10, USPL1, STEAP1B, WDR77, NUP210L, FCRLB, VWDE, C1QTNF6, TMX4, MARK1, RALYL, PFDN2, XRCC6, UTP25, POLR1F, KCNA2, PROK2, NDUFAF6, TMEM184A, ZDHHC2, SULF1, GNAT2, SLAMF6, RORC, RPS20, ARID4B, PRRC2C, FKBP9, ZNF280B, HDAC11, CR1L, CD48, ALX3, CTAGE4, RBX1, MALSU1, OR10X1, SP4, GPR141, NBPF20, SH2D4A, TMEM208, ZNF672, KCNK9, AHCTF1, EZH2, IL6R, FBXO28, DNASE1L3, DEDD, ZC3HAV1L, RIC8A, DCLRE1B, ATF4, SLC39A1, ANKRD46, DPEP2, TSNAXIP1, OR2M3, CSNK1E, CATSPERE, IER5, ZNF425, ATP1A1, GOLGA6L6, MYOCOS, SOAT1, NUP133, PUF60, ZNF706, TRMT1L, LRRC37A2, KCNK1, ZFP90, WDR91, HOXA6, TAF13, ZFHX4, RADIL, ATP6V0D2, MRPL24, PIGC, UBN2, BASP1, S100A1, TAF5L, OR2G6, FCRL3, TRIL, GFOD2, EEF1D, BTG2, CTSS, MATCAP2, LYNX1-SLURP2, LCAT, LHX9, QSOX1, CKLF, PTPN7, EGLN1, CCL28, HIPK2, RGS4, ATP2B4, NUDT4B, CFHR5, MEF2D, LY6L, NOD1, RGL1, RC3H1, TPTEP2-CSNK1E, PRR9, SDK1, NOL3, NME7, ASAH1, C8orf34, PDZK1, AIMP2, SPDYE14, STXBP5, RP1L1, AHCYL2, NPIPB2, FSCN1, OR2L13, UTP23, PRG4, ZNF680, TMEM81, OR10K1, CREB3L4, PAPOLB, EIF2AK1, FCRL2, CPA6, COQ8A, VN1R5, LEFTY1, CDK13, TSPAN2, FAM107A, PYCR2, ZBTB41, MIXL1, SPAG17, OR2L3, IQSEC1, ENTHD1, SMPD3, IDO2, FOXP1, BAGE4, TNFSF14, SNAP25, CFAP141, FLVCR1, IGF2BP3, ZNF713, GLRX2, GET4, BAGE, C1orf116, OR10R2, CES3, RALA, CD1A, SLC7A2, LGALS1, GRAP2, KPLCE, LHX4, CYREN, DNAH14, MAB21L3, ETNK2, CARD6, ADORA1, CHCHD3, PENK, PDF, ZNF138, VAV1, CTXND2, NNT, DNAJB6, LYST, ZNF696, LENEP, RPL30, NUP205, SDR16C5, IFI16, TBXAS1, NBPF4, HMGCS2, SHE, MNX1, TSHB, FCGR2B, RTCB, RABGAP1L, DENND11, RNH1, INTS10, FCRL5, PKLR, TK2, FBXL7, GORAB, PTK2, MIEF1, TAS2R40, PACSIN2, FLNB, USP21, TRPS1, SYPL2, SLC2A3, WDR26, AMPD2, FAM20C, SYT6, METTL13, PEX19, NUTF2, CNST, DOK2, CCDC134, CYP7A1, IFITM2, POGZ, KCNK2, H1-0, SFMBT2, KIFAP3, RYBP, MROH5, STUM, SLA, RAPGEF5, ATF6, CDC73, CTTNBP2NL, CLEC18C, SPDYE8, RBM12B, NTAQ1, PARP1, MYBPH, OR2T10, PRAME, SLCO5A1, TAF4B, ARL4A, BRINP2, LY6H, REN, SYT14, ARL6IP5, GTF2A1, TMEM213, RGS13, ELMO1, THSD7A, ATP1A4, APOA2, OR2L2, CTCF, HCN3, PM20D1, TEF, MRM2, SDHA, ESRP2, TRPC4, FCGR3B, FAM20B, CFAP90, EN2, LCE1F, LRRC69, CTSE, KLHL20, FAM180A, BNIPL, OVGP1, TRIOBP, PPOX, OR2L8, KMO, FCMR, OR2M4, SNAPC2, RXRG, CRYZL2P-SEC16B, KANSL1, LEFTY2, CALU, SLC25A26, PIWIL2, KCNJ9, HRAS, PXK, TMED7, PSMB10, TMEM11, SYNPR, PDXP, SYCP1, OR10T2, CPED1, NFATC3, CNTNAP2, ZNF687, CYP2W1, FERD3L, TSPAN13, ZNF669, ASPH, PTP4A3, ZFAT, KCND3, TENT5C, BRCA2, CBX7, TSNAX, METTL27, CYP11B1, NDUFAF5, NFASC, NUPR2, ZNF273, FH, LACTB2, CAPN8, UBE2W, IFITM3, FSAF1, SNX8, RNPC3, ADGRE1, PAG1, LRRC72, PGGHG, EDEM3, ADCK2, KDM5B, CAND2, ADCYAP1R1, DDX20, EHMT1, SH3BP5L, SEPTIN14, MAP2K7, ZNF496, MFHAS1, IL20, OR2T33, ZNF281, KIF26B, STXBP3, CMTM3, TAS2R4, TRAF5, DPT, SUCO, CRPPA, DENND4B, TMEM106B, FEZF2, SYN3, MYC, SHC1, RBIS, BRAT1, NFE2L3, PPM1J, OR4K1, MGAM, RAD54B, CTSK, HSF4, CIBAR1, TMEM140, PLA2G6, RAB29, PRPF38B, CR2, SNAPIN, TRPA1, TMEM178B, DNAJB7, NSL1, S100A4, RANBP10, G0S2, MRPL9, RBM34, CCT6A, CHRM2, EEIG2, BIK, BAGE3, ARHGEF3, TCF4, MSC, XCL1, ALG5, SMG1, HDAC9, ANKRD35, PRPS1L1, NPL, FABP9, SOFU1, PRUNE1, PKIA, LIX1L, PLA2G4A, SOCS6, CADM3, NEK7, SDCCAG8, AKR1C4, IL15RA, MRPS17, RUMY4, SLC12A7, SLC37A3, DNAH12, PLA2G3, NOM1, TNKS, TMED6, B3GALT2, CA1, UCHL5, BLACAT1, CCNA1, CASP2, MDM4, IGFN1, RETN, ZFAND2A, EPHX1, NIPAL2, PTGR3, LCE3A, PTGER4, KIF21B, LIN9, H2AC20, DPY19L4, KCNA10, CCDC166, ADAMTS4, RFC3, HOXA11, RUNX1T1, LPL, TRIM58, KISS1, ANKMY2, C6, MYBPHL, PLEKHA2, NQO1, C4BPB, SPRR1B, S100A2, ATPSCKMT, OR14A16, H2BC18, TCP11L1, LRRC8E, AMIGO1, B4GALT3, STRA8, CYB5R3, SNX10, ACSM2B, PMM1, FLG2, CCDC126, ACOX2, CD1B, AOAH, OR6K6, OR6F1, APOBEC3H, DAP3, PMS2, BRINP3, RGS5, CEP72, IL7, GPR137B, ENTREP3, STRIP2, ZNF648, MRPS30, CD1C, SLC5A4, STARD13, AGK, C8orf48, MSR1, TCF24, GOLT1A, SMCP, RAD21, MAP2K3, CHI3L1, CFH, TAGLN2, TNFRSF14, ZNF623, LUZP2, CA3, OR2T35, ST13, ITLN1, CCSAP, GIMAP5, TRIM67, HCN1, C8orf88, IQANK1, DPY19L1, PAPPA2, RIT1, SACK1A, PDE12, FKBP14, ENSA, TGS1, MBD3L2, MITF, SERTM1, GGCT, MYO18B, SLC16A8, SFRP4, SUSD4, USH2A, SFTPC, PPP3CC, CSNK1A1L, HEATR1, BLK, HSPH1, DENND2D, MAFF, EIF4E3, KBTBD2, TMEM209, POLR2K, ADCY1, NAPRT, RAB7B, SIKE1, RANBP3L, RASSF5, EXOC2, TRAM1, SPAG1, TYW1, IGSF8, TOMM40L, RGS18, RETREG1, C7orf33, OR2M7, THAP11, LY6E, OR10J1, DGKI, CHRNB2, GRM8, NPVF, SMYD2, ETV1, HOXA13, GPIHBP1, TNFRSF10B, TNFRSF10D, PHLDA3, SLC18A1, DESI1, DNAAF5, TSPYL5, DPEP2NB, OR2T27, CHML, SERPINC1, NRBP2, UPK3BL2, WDR47, TRA2A, RRP15, ZHX1, CFAP418, LRRN2, ADCY8, VPS37A, DECR1, SQLE, ACSM5, TMEM106A, GSTM4, CFAP276, ITIH2, CHTOP, COLEC10, HSD3B1, DISP1, OR14K1, RPP14, MCMDC2, OLFML3, ACTR3B, MAGI3, OR2W3, CKS1B
